Gene lists read by software from the paper's tables and supplementary files (Rummagene). Names were converted to human gene symbols, whatever the organism studied; row order is not kept.

Genes (14): BUB1B CDC20 CDK1 DDX39B DNMT3A H2AZ2 HSPD1 KPNA2 MCM2 PCNA PIWIL1 PRMT1 RPA3 RRM1
Column: elife-20607-fig3-data2.xlsx-Figure_3_source_data_2-Screen_ID
Caption: (Figure 3H), which we termed Stringent Neoblast candidate genes (Figure 1—source data 2 and **Figure 3—source data 2**)  Stringent neoblast candidate genes and RNAi results.DOI: http://dx.doi.org/10.7554/eLife.20607.016

Genes (154): AKAP1 ALKBH3 ANKRA2 ANP32B APEX1 API5 ARHGAP19 ASPM ATIC BRCA1 BUB1 BUB1B C1QBP CAPRIN1 CBX1 CCAR1 CCNB1 CDC20 CDK1 CDK3 CFL1 CKS2 CPSF2 CPSF3 CRCP CRY2 CSE1L DBR1 DDX39B DDX3X DDX4 DDX52 DEK DKC1 DNMT3A DPY30 DUT EIF2A ERCC6L FBL FKBP4 G2E3 GEMIN5 GINS1 H1-0 H2AZ2 H3-3A HMGB2 HNRNPA1 HNRNPA2B1 HNRNPM HPDL HSPD1 HSPE1 ITPA KPNA2 KPNB1 LBR LIN52 LRWD1 LSM3 MAP7 MAP7D3 MCM2 MCM3 MCM4 MCM5 MCM7 MCMBP METTL14 MOBP MPHOSPH6 MRPL20 MRPL43 MRPS31 MSH2 NAF1 NAP1L1 NASP NCAPG NCBP1 NEK2 NGDN NIFK NOC4L NOLC1 NOP10 NUCLEOLIN NUFIP1 NUP133 NUP160 OGG1 PCNA PDZRN4 PIWIL1 POLD1 POLE POLR1A PPIF PRMT1 PTMA RACK1 RAD50 RBBP4 RBM19 RFC2 RFC3 RFC4 RPA1 RPA2 RPA3 RPL4 RREB1 RRM1 RRM2 RRP9 RSL1D1 SCAI SERBP1 SET SF3A3 SGTB SLC18B1 SMC4 SNRPE SNU13 SON SRSF5 SRSF7 SUPT16H SYN1 SYNCRIP TCHP TDP2 TDRD1 THOC5 THOP1 THUMPD1 TIMCC TK2 TRMT112 TSR1 TTC27 TTC4 UBE2S UHRF1 UMPS UNG UTP4 UTP6 VRK1 WDR75 XPC YEATS4
Column: elife-20607-fig3-data2.xlsx-Figure_3_source_data_2-Human_gene_homolog

Genes (27): ASIC1 CALM1 CAPN2 CD82 CNFN CPEB1 CSNK1E CTIF DCLK2 DDC DDX6 ELAVL1 FAM78A HHAT HSBP1 KREMEN1 LCP1 MARCHF6 PI16 PNPO PPP1CC TTLL1 TTLL13 TUBA4A TXN UPK1A ZNF516
Column: elife-20607-fig3-data1.xlsx-Figure_3_source_data_1-Screen_ID
Caption: in both testes and ovaries (Figure 3—figure supplement 1, Figure 3–figure supplement 2 and **Figure 3—source data 1**)  Germline candidate genes, in situ hybridization and RNAi results.DOI: http://dx.doi.org/10.7554/eLife.20607.015

Genes (482): A4GNT ABCA1 ABCA10 ABCA4 ABCA5 ABCA8 ABCA9 ABHD17A ABLIM1 ACAT2 ACOT8 ACOX1 ACP6 ACRV1 ACTB ACYP1 ADAM17 ADAM18 ADAM19 ADCY9 ADGRB1 ADGRB3 ADIPOR2 ADISSP AGTPBP1 AKIRIN2 ALKBH3 ANK2 ANKRD52 ANKZF1 ANO7 AOX1 APPL1 ARHGAP11A ARID1A ARIH1 ARPC5 ASAH2 ASIC1 ASIC2 ASIC3 ATP11B ATP1A1 ATP6V0A1 ATP6V0A4 AURKA B4GALT3 BAG1 BEGAIN BEST1 BOLL C1GALT1 C6orf118 CABLES2 CABP7 CALM1 CALM2 CALML5 CALR CAMK2D CAPN14 CAPN2 CASP3 CCNB1 CCNB1IP1 CD151 CD37 CD63 CD82 CDC123 CDC25A CDC42BPA CDC42BPG CDK2 CDKN1C CEL CELSR1 CEP128 CERT1 CFP CHD9 CHGB CHKB CHMP1B CHMP4B CHMP5 CHRNA10 CIZ1 CKB CKS1B CLCA1 CLCA4 CLEC18B CLPX CNBP CNFN CNNM2 CNNM3 CNOT1 CNOT6L COL12A1 COL6A5 COL6A6 COMTD1 CORIN COTL1 CPEB1 CPSF4L CROCC CSAD CSNK1A1 CSNK1A1L CSNK1E CSNK1G1 CSNK1G3 CTCF CTIF CTSL CYB5R4 CYCS CYLD DAAM1 DAZAP1 DCST1 DCT DDC DDO DDX3X DDX43 DDX6 DERL2 DIS3L2 DLK2 DLL4 DNAJB2 DNPH1 DPYD DSPP DUSP14 DUSP15 DUT DYSF EEA1 EEF1D EHMT1 EIF2AK4 EIF4E ELAVL1 ELAVL2 ELAVL3 ELAVL4 EME1 ENOSF1 ENSA ENY2 EPB41 ERGIC1 ESPNL ETV7 F8A1 FADS3 FAIM FAM78A FAM78B FBP1 FBXL20 FBXW9 FCGBP FCN2 FHL2 FHL3 FKBP4 FKRP FLT1 GAA GGACT GIN1 GLIPR1 GLIPR2 GLMN GOLGA3 GOLGA6B GOLGA7 GPD1 GPR50 GRIN2D GUCY1B1 H1-0 HFM1 HHAT HK2 HMCN1 HNRNPA1 HSBP1 HSP90AA1 HSP90AB1 HSP90B1 HSPA8 HTR1F IDE IDH3G IGF2BP2 IPMK IRAK1 ITFG1 ITPKA ITPR3 IWS1 JAG2 KCNC2 KCND1 KCNH2 KCNK16 KCNMA1 KCTD1 KIAA1958 KIFC3 KLHL18 KMT2C KPNA3 KPNA7 KREMEN1 KREMEN2 KRTAP10-7 KRTAP4-3 KRTAP9-1 KY LCP1 LITAF LMAN2 LPCAT2 LRP1B LRP2 LRRC40 LSM14B MAN1A2 MAP3K1 MARCHF2 MARCHF6 MARF1 MATN2 MDN1 MEF2C MEGF8 MEIOC MEP1B MFF MGAT1 MGAT2 MICU1 MICU3 MIEN1 MIIP MINK1 MLF2 MOBP MRTO4 MSI2 MUC17 MUC4 MYH8 MYH9 MYO18A MYOF NAA40 NAP1L1 NAT16 NBN NDUFB10 NEFH NEK2 NF1 NF2 NLGN4Y NOTCH2 NOTCH3 NOTCH4 NPEPPS NPR2 NTAN1 NUCLEOLIN NUP210 NYNRIN OCRL OGFOD3 OTOP2 P4HB PABPC4 PANX2 PAPLN PC PCIF1 PDE7A PDIA3 PEF1 PGBD4 PHC2 PHF14 PHOSPHO2 PHRF1 PHTF2 PHYKPL PI16 PIF1 PIP4P2 PIWIL1 PIWIL3 PLA2G3 PLAC8 PLD1 PLD2 PLG PLK2 PLS1 PLSCR1 PNKP PNPLA6 PNPO POU6F2 PPEF1 PPEF2 PPIG PPP1CA PPP1CB PPP1CC PPP2CB PPRC1 PRDX1 PRKACA PRKACB PRKAR2A PRKCG PRKG1 PRKRA PRR21 PSMC1 PTPN1 PURB PYGB PYGL QSOX2 RAB15 RAB1A RAB30 RAB35 RAB3GAP2 RBX1 RCBTB1 RDH14 REG1B RGL3 RGS14 RNF34 RNF4 RORC RP1L1 RPA1 RPS2 RPTN RRBP1 RTF1 RTL1 RWDD4 SCARF2 SCN11A SCNN1B SCNN1G SCP2 SEC63 SEMA3B SERBP1 SETMAR SF3A2 SFT2D1 SGMS1 SGMS2 SGTB SLC16A13 SLC1A2 SLC26A5 SLC28A2 SLC35C1 SLC46A3 SLC49A4 SLC6A1 SLC6A7 SLC7A4 SLC9A1 SLC9A8 SMARCC2 SMG6 SNAI2 SPATA31H1 SRI SRR SRRM1 SRRM2 SRRM5 SRSF11 SSTR4 SSUH2 STK35 STXBP2 SULT1B1 SUN1 SUN2 SUSD2 SVEP1 TASOR TBCA TBCB TBCE TBCEL TBKBP1 TBPL1 TENT2 THAP3 THAP9 THBS1 TMED10 TMED5 TMED7 TMEM161B TNXB TONSL TOPBP1 TPMT TRIM59 TRIP12 TRPM4 TSPAN17 TTL TTLL1 TTLL10 TTLL13 TTLL2 TTLL3 TTLL7 TUBA1A TUBA1B TUBA1C TUBA8 TUBB TUBB2A TUBB4B TUSC3 TXN TYR UBE2L3 UBE2R2 UPK1A VIL1 VRK2 WASL WBP2NL WSCD1 WSCD2 YARS1 YWHAE ZAN ZC3H13 ZC3H6 ZC3HAV1 ZCWPW1 ZDHHC18 ZDHHC9 ZFP36L1 ZFP36L2 ZMPSTE24 ZMYND10 ZNF267 ZNF280C ZNF383 ZNF431 ZNF461 ZNF470 ZNF491 ZNF516 ZNF599 ZNF616 ZNF98 ZSCAN31
Column: elife-20607-fig3-data1.xlsx-Figure_3_source_data_1-Human_gene_homolog

Paper: PMC5173321
